Paper: PMC3476976
Source: Rummagene, which extracts columns of genes from supplementary tables. Genes are given as human symbols even where the study used another organism, and not in the table's order.

Column: 1756-0500-5-222.nxml--Unnamed_4
Caption: sample panels are shown in Additional files 3 and 4 and summarized in Table **2**  Summary of geNorm and Normfinder gene stability valuesACTBEIF4A2GAPDHSDHATOP1B2MCYC1YWHAZATP5B18 S rRNARPL13ASF3A1
Genes (10): EIF4A2, B2M, TOP1, ACTB, SF3A1, GAPDH, CYC1, SDHA, RPL13A, YWHAZ

Column: 1756-0500-5-222.nxml--Unnamed_6
Caption: sample panels are shown in Additional files 3 and 4 and summarized in Table **2**  Summary of geNorm and Normfinder gene stability valuesACTBEIF4A2GAPDHSDHATOP1B2MCYC1YWHAZATP5B18 S rRNARPL13ASF3A1
Genes (11): B2M, RPL13A, TOP1, EIF4A2, YWHAZ, SDHA, SF3A1, ATP5F1B, ACTB, GAPDH, CYC1
